Gene lists read by software from the paper's tables and supplementary files (Rummagene). Names were converted to human gene symbols, whatever the organism studied; row order is not kept.

Genes (7): C3, C7, C2, C9, C5, C6, C4A
Column: pharmaceuticals-13-00311.nxml--Independent_Variables
Caption: in the blend (X2). Both independent variables were selected at three level as per **Table 1**  Independent variables and experimental matrixCoating (X1, %)CAB 171-15 (X2, %)FormulationC1C2C3C4C5C6C7C8C9

Paper: PMC7602398
